Paper: PMC13737399
Source: Rummagene, which extracts columns of genes from supplementary tables. Genes are given as human symbols even where the study used another organism, and not in the table's order.

Column: BLOODA_ADV-2025-018879-mmc2.xlsx-Supp_Table_1-Supplementary_Table_1_Overview_of_frequently_hyper_mutated_genes_and_super_enhancer_regions_included_in_our_targeted_panel
Genes (15): BCL10 BRAF B2M ARID1B ARID5B ARID1A AMELY ABCC1 ATM BTK APOB BIRC6 BIRC3 BCOR ACTB

Column: BLOODA_ADV-2025-018879-mmc2.xlsx-Supp_Table_1-Unnamed_1
Genes (17): CD36 CSF1R CCND3 CARD11 EP300 CDKN2A CD79B CXCR4 CD83 DDX3X CSF2RB CD274 CD58 CD79A CREBBP ETV6 CD70

Column: BLOODA_ADV-2025-018879-mmc2.xlsx-Supp_Table_1-Unnamed_2
Genes (19): FAS FBXW7 ITPKB GNA13 FANCA IKBKB IKZF1 IRF4 HLA-B H1-2 FYN IGLL5 ID3 FOXO1 HLA-A EZH2 IRF2BP2 IL4R FLG2

Column: BLOODA_ADV-2025-018879-mmc2.xlsx-Supp_Table_1-Unnamed_3
Genes (20): NFKBIE MGA NOTCH1 KRAS MEF2B MCM7 MTOR MYC NFKBIA KMT2D KLHL6 NFKBIZ JAK1 MPEG1 MYD88 KMT2C NOTCH2 JAK2 MYOD1 MAP3K14

Column: BLOODA_ADV-2025-018879-mmc2.xlsx-Supp_Table_1-Unnamed_4
Genes (17): SF3B1 PRPF8 PLCG2 PTPN1 PIK3CA RBM38 P2RY8 REL SETD1B PRDM1 OR10G7 PDCD1LG2 PIK3CD POT1 NUP214 SGK1 SETD2

Column: BLOODA_ADV-2025-018879-mmc2.xlsx-Supp_Table_1-Unnamed_5
Genes (14): ZNF608 XPO1 TSC2 SMARCA4 TET2 STAT6 TNFAIP3 TBL1XR1 TNFRSF14 STAT3 STAT5A SPEN TP53 STAT5B

Column: BLOODA_ADV-2025-018879-mmc2.xlsx-Supp_Table_2-Unnamed_6
Genes (19): NUP214 ARID1A TET2 ATM BIRC6 TSC2 CIITA SPEN EP300 PIM1 BCL2 IRF2BP2 BTG1 FOXO1 NOTCH2 MTOR CD36 TP53 PLCG2

Column: BLOODA_ADV-2025-018879-mmc2.xlsx-Supp_Table_6-Unnamed_3
Genes (96): KLHL6 TP53 GNA13 STAT3 ARID1B IKZF1 CREBBP IRF4 EP300 DDX3X BCL2 BTK ATM MEF2B BCL6 TNFAIP3 MCM7 FLG2 RBM38 IGLL5 CD79B MPEG1 PIM1 KRAS BCL10 DTX1 PDCD1LG2 STAT6 CXCR4 MYC OSBPL10 BCL7A SETD2 MAP3K14 NOTCH1 PLCG2 SPEN BTG2 FBXW7 SF3B1 TBL1XR1 JAK1 BIRC3 FOXO1 NUP214 KMT2D MTOR NFKBIA ETV6 TET2 CDKN2A NOTCH2 P2RY8 IKBKB SGK1 SOCS1 PIK3CD ZNF608 H1-2 ACTB MGA CD58 CARD11 EBF1 STAT5B DUSP2 IRF8 REL PAX5 SMARCA4 BRAF PTPN1 ZNF860 APOB JAK2 NFKBIZ CSF2RB BTG1 XPO1 FAS BIRC6 KMT2C EZH2 TSC2 SETD1B ITPKB CD83 ARID1A MYOD1 H1-4 CSF1R IRF2BP2 NFKBIE CCND3 CIITA BCOR
